Paper: PMC11703269
Source: Rummagene, which extracts columns of genes from supplementary tables. Genes are given as human symbols even where the study used another organism, and not in the table's order.

Column: media-2.xlsx-Candidate_ADHD_Risk_Genes-gene_name
Genes (183): TSC22D2, CDC20, LRRC24, RSPH3, NDUFB1, DPH2, IP6K1, VGLL3, COMMD5, KAT2B, TCF12, CCDC184, PANO1, VPS28, RMI1, VWC2L, HPR, ZNF16, SLC6A9, NUDT12, ARHGAP28, C1orf210, SORCS3, CNBD1, GNAT1, MPHOSPH9, PTPRN2, TMEM18, MED8, C8orf82, CD151, PEA15, NBEAL1, SLC25A22, ST3GAL3, TFAP2D, NDUFA5, MAPK1, ZNF517, BSN, STK32C, ZNF852, ARTN, NCSTN, LRRC14, NAA80, TTC27, PPM1F, PTBP2, RBM6, IHO1, PPP1R16A, TXNL4B, SLC28A3, RNF220, MYC, ZFTRAF1, LRRIQ3, SNRK, MROH1, HELZ, RPLP2, DDX19A, SH3RF2, ZNF34, ZNF7, LSMEM2, CADM2, HYI, TMEM200C, INKA1, SEMA3F, KIZ, B4GALT2, TUBA3C, TCTA, WWOX, HGH1, FOXP1, UNC5D, MANBA, PNPLA2, PDCD6IP, PMFBP1, CSMD1, CUBN, GNAI2, CARF, ZNF197, POC1B, IQCF3, CCDC71, MAU2, BBLN, SZT2, MPL, BLOC1S2, METTL15, ABHD5, RPL8, ROBO2, LSM6, AKAP6, MMUT, HP, RECQL4, AMT, CPSF2, HYAL3, COPA, MON1A, VRK1, KLHL29, AMIGO3, ARL6IP4, ATP6V0B, GATA3, TRAIP, RNF123, MST1, ZNF251, KIFC2, RHOA, CAMKV, ARHGAP39, GASK1A, PRKN, DUSP6, NAA11, SACK1H, ZNF660, FOXP2, FEZF1, POLR2B, CDH8, L3MBTL4, TBL1XR1, DMRTB1, TUBGCP2, REELD1, ELOVL1, PCDH7, MST1R, SGO1, IFRD2, CALN1, OGFOD2, RUNX1T1, PLOD3, TMEM161B, PTPRF, WDR12, GMPPB, PIDD1, MSH3, MAPKAPK3, POU4F1, WASL, ANO10, GIGYF2, KDM4A, ZNF827, GLB1L2, POLR3C, SEPTIN5, RBFOX1, CCDC24, SLC33A2, COL19A1, MAML3, SPAG16, MEF2C, DCC, CADPS2, TIE1, POLR1A, SLC38A3, XRN2, KCNJ13, PPIH, GPX1, NKX2-4, SEMA6D

Column: media-2.xlsx-SFARI_D1_DEGs-ABAT
Genes (210): POGZ, SLC25A12, ATP2B2, CUL3, UNC80, PPM1D, CADM2, TSHZ1, NF1, GPX1, CCDC88C, PCDH10, SCAF4, APBB1, PRR14L, SETBP1, CAPRIN1, MAP1A, VPS54, SYBU, DLG2, ABCE1, MTF1, DPP3, PHF14, KDM3B, ANKRD11, ATRX, UNC79, KCNB1, CNTN4, NEXMIF, CHD9, LEMD3, CCDC91, CACNA2D3, TRRAP, NAV2, MYT1L, DMWD, RAI1, DLGAP3, CDH2, SCN8A, ZMYND11, STXBP5, PRICKLE2, ADCY5, RAB2A, PLCB1, NSD1, DYNC1H1, SYNCRIP, ATP6V0A2, ANKRD17, CSMD3, MACF1, DYRK1A, CSMD1, KCNMA1, NSD2, DLG1, PRR12, DST, FXN, ROBO2, ARID1B, SCN1A, KDM4B, SMAD4, DPYSL2, TRAPPC2L, ASH1L, MBD3, NTRK3, PRKN, TRIM33, P4HA2, SCN2A, DENR, HERC1, GRID2, KCND2, NAA10, ADNP, NBEA, TSPOAP1, NIPA1, GRIA2, SETDB1, RALGAPB, ELAVL3, YWHAE, MED12L, ATP1A1, TRIO, SLC1A1, TNRC6B, NAV3, UBAP2L, SRRM2, USP9X, PER2, CHD8, TRIP12, NRCAM, HRAS, HECW2, NRXN1, SLC25A27, SOD1, PCLO, CHD2, PLPPR4, GRIP1, MYH10, CDH11, PCM1, SHANK2, CPEB4, TOP2B, TCF20, TM9SF4, HACE1, NIPBL, MIB1, PHIP, KMT2C, PREX1, CACNG2, MYH9, UNC13A, CACNA1H, CACNA1E, EXOC5, UPF3B, UBE2H, CACNA1C, EIF3G, UBR5, ZMYM2, FBXO11, RERE, CDC42BPB, CACNA2D1, SETD2, G3BP2, SIN3A, PHF3, UBN2, LDB1, ITPR1, SPEN, GUCY1A2, GPHN, FOXP1, KDM2A, UBE3C, CDH10, CACNA1A, SMC3, MBD5, RIT2, JMJD1C, ECPAS, KCNA2, OFD1, EXT1, EP300, GRIK2, SLC12A5, BIRC6, CACNA1B, NLGN1, GABRG3, AGO2, CSNK1G1, USP15, IRF2BPL, SMG6, CORO1A, FOXP2, NLGN3, CHMP1A, NRXN2, JARID2, KANSL1, BCL11A, ST7, KMT2A, NPAS2, CHD1, KDM3A, BCKDK, GRM7, AP2M1, GALNT13, CDH8, VPS13B, WAC, HOMER1, MARK1, SRSF1, HNRNPU, GIGYF2, DHX9, SRSF11, KAT6A, HECTD4, TET2

Column: media-2.xlsx-SFARI_D2_DEGs-ABAT
Genes (124): NCOA1, ABCE1, LRRC1, MBD3, SLC12A5, TAF4, CUL3, MARK2, DPYSL2, HNRNPD, ADNP, GABRB2, MYT1L, TRRAP, SMAD4, CNKSR2, LEMD3, CACNA1A, PER2, EPC2, CDC42BPB, MYO5A, CACNB1, NRCAM, CACNA1C, SETBP1, RANBP17, ARID1B, CACNA2D1, ATP2B2, CDH11, TAOK2, ANKRD17, CHD1, PRR14L, MED13, PCLO, EIF3G, DDHD2, SCN2A, USP9X, DST, PREX1, MYCBP2, FBXO11, CAPRIN1, DENR, SETD2, NSD1, NAA10, BIRC6, TCF20, ITPR1, CCDC91, KDM3B, ADGRL1, CDH8, ECPAS, KAT6A, BTAF1, PRKDC, NEXMIF, MYH10, GRM7, PHF3, HNRNPF, WNK3, USP15, SYBU, LDB1, CHD9, NAV2, PHIP, CSMD1, KDM3A, ATP1A1, TRAPPC2L, SORCS3, TRIO, AGAP1, MAP1A, HNRNPU, NBEA, DMWD, CCDC88C, LRBA, UNC13A, MACF1, RAI1, KMT2C, KDM4B, THRA, PLCB1, UNC79, SRCAP, RIT2, TSPOAP1, NSD2, RAB2A, CHMP1A, DLG2, TET2, CSMD3, SYN1, SCN8A, VPS54, KCND2, MYH9, KDM5B, LRRC4C, CDH2, OFD1, SETDB1, MBD5, SCAF4, RPL10, CEP135, CHD2, CNTN6, SPEN, JMJD1C, TRIM33, GRB10, GALNT13
